Source: Rummagene, which extracts columns of genes from supplementary tables. Genes are given as human symbols even where the study used another organism, and not in the table's order.

Genes (10): NR4A1, CD83, GADD45B, EDN1, CREM, EGR2, CCL4, EGR1, CXCL3, TNF
Column: aging-09-2083.nxml--Unnamed_0
Caption: Figs. 3 & 4. Consistent with our previous observations [8], mRNA encoding the cytokines IL-**1**  Genes most affected by aging in leukocytes harvested from LPS-injected air pouchesStimulation indexes (6m or 15m)-NoneStimulation indexesNR4A1NR4A3CCL3CCL4CXCL2CXCL3EDN1IL1βDUSP1TNFAIP3

Genes (8): EGR1, EDN1, CXCL3, CCL3, CCL4, TNF, CXCL1, NR4A1
Column: aging-09-2083.nxml--WT

Genes (6): CISH, GADD45B, CCL4, BTG2, TNFAIP3, CXCL1
Column: aging-09-2083.nxml--A

Genes (6): TNF, CXCL3, EGR2, CXCL1, BTG2, CXCL2
Column: aging-09-2083.nxml--Unnamed_3

Genes (8): GPR84, TNF, DUSP5, CXCL2, CREM, CISH, CXCL3, BTG2
Column: aging-09-2083.nxml--Unnamed_4

Genes (9): NR4A3, DUSP1, EDN1, NR4A1, CXCL2, CXCL3, CCL3, CCL4, TNFAIP3
Column: aging-09-2083.nxml--Unnamed_5

Paper: PMC5680557
